Paper: PMC9071296
Source: Rummagene, which extracts columns of genes from supplementary tables. Genes are given as human symbols even where the study used another organism, and not in the table's order.

Column: fonc-12-861834.nxml--Human_gene_name
Caption: iron content in cells and are essential for the maintenance of iron homeostasis ( **Table 3**)  The characteristics of ferroptosis-related transport protein associated with malignant brain tumorsxCT4F2hcASCT2SNAT1DMT1Fpn1ZIP14TFRC
Genes (21): ABCB6, ABCB7, ABCB8, ABCG2, FLVCR1, FLVCR2, NIPA1, NIPAL1, SLC11A1, SLC11A2, SLC22A17, SLC25A28, SLC25A37, SLC39A14, SLC40A1, SLC41A1, SLC41A2, SLC46A1, SLC48A1, TF, TUSC3

Column: fonc-12-861834.nxml--Protein_name
Genes (15): ABCB6, ABCB7, ABCB8, ABCG2, FLVCR1, FLVCR2, NIPA1, NIPAL1, SLC11A1, SLC22A17, SLC41A1, SLC46A1, SLC48A1, TF, TUSC3

Column: fonc-12-861834.nxml--Gene_symbol
Genes (8): SLC11A2, SLC1A5, SLC38A1, SLC39A14, SLC3A2, SLC40A1, SLC7A11, TFRC

Column: fonc-12-861834.nxml--Alias
Genes (5): SLC1A5, SLC38A1, SLC39A14, SLC7A11, TFRC
